Gene lists read by software from the paper's tables and supplementary files (Rummagene). Names were converted to human gene symbols, whatever the organism studied; row order is not kept.

Genes (11): EP300, FABP1, FABP12, FABP2, FABP3, FABP4, FABP5, FABP7, FABP9, LPIN2, LPIN3
Column: 12944_2022_Article_1651.nxml--node1
Caption: which was set with a minimum interaction score of 0.9, as shown in Table **1**  The protein–protein interaction (PPI) network constructed by STRING database to explore the interactions of these LRGsKLF4KLF5LPIN1FABP1EP300FABP7FABP6LPIN3FABP3FABP5FABP2FABP12FABP9

Genes (13): EP300, FABP1, FABP12, FABP2, FABP3, FABP5, FABP6, FABP7, FABP9, KLF4, KLF5, LPIN1, LPIN3
Column: 12944_2022_Article_1651.nxml--node2

Paper: PMC9103058
